Paper: PMC6540917
Gene lists read by software from the paper's tables and supplementary files (Rummagene). Names were converted to human gene symbols, whatever the organism studied; row order is not kept.

Column: fphar-10-00531.nxml--Receptor
Caption: Table 1 for a summary of important studies and their key findings and to **Table 2**  Types of GPCR-ligands discussed in the reviewCCR2CCR5CXCR2CXCR4CX3CR1CCL5–CXCL4CCL5–HNP1ACKR3FPR2ChemR23CaSR
Genes (10): CX3CR1, CMKLR1, CXCR2, CCR2, FPR2, ACKR3, ACKR1, CXCR4, CXCR3, CCR5

Column: fphar-10-00531.nxml--Target
Caption: Table 1 for a summary of important studies and their key findings and to **Table 2**  Types of GPCR-ligands discussed in the reviewCCR2CCR5CXCR2CXCR4CX3CR1CCL5–CXCL4CCL5–HNP1ACKR3FPR2ChemR23CaSR
Genes (7): ACKR3, CXCR2, FPR2, CCR5, CMKLR1, CXCR4, CCR2
